Gene lists read by software from the paper's tables and supplementary files (Rummagene). Names were converted to human gene symbols, whatever the organism studied; row order is not kept.

Genes (565): ST18 EXOSC6 KIAA0319 PDIA3 CDH3 SNAP29 IRF8 FKBP15 CD74 PPIL3 CLCN3 BLOC1S4 IL22RA2 TFDP2 EPB41 COL17A1 LPCAT2 SEMA4B IL17RA GNPDA1 TAF8 MYO1D C1QA USP46 AP3M1 VNN2 C12orf75 CBLB GAL3ST4 NEDD4L P4HA2 GPNMB PPP1R9B C1QBP ANK3 CRTC3 ARNT2 RAB27A LGALS3 LGALS13 FAM124B EPHB2 MASTL CEP68 DERL2 ABCB1 PSMD5 PARP9 APOOL SPCS1 HMGB2 KANK3 ADCY3 SACK1B ACKR3 ZSCAN9 DOCK1 SMAD9 SEMA4C CAB39L IMPA2 COIL LRCH3 PLAC8 SLC35A1 CLSTN3 UPK1B PSG3 METTL21C PDE4DIP EFS ZNF76 GUCA2A LAPTM5 TBCEL ANKRD65 ERO1B MANBA TTC21B EIF4G2 TREML2 CYB5R3 IL32 SETD7 EXOC2 PRKX ABI3BP PRKCSH KISS1 TM4SF1 MYO9A ATF7IP2 SMPDL3A IL16 GPX3 GAS2L3 MYO5B MED13L SLC6A9 PTGFR RTN4 MPP7 BPTF ZNF667 CSGALNACT1 CARD16 SLC27A2 TENT5C SERPINE2 GRTP1 EMC1 SUSD1 PIK3C2B PACSIN2 DCXR COPA RIPK2 IDO2 PARD3 CETP BCL2L11 NUP85 SLC22A3 PALM2AKAP2 PIP5K1B TNFSF12 PLB1 TMEM170A SOBP BCKDHB ANO2 C1GALT1 RNF144A RABEP1 RPL18A ZFP36 ADI1 CRYBG1 HACD2 NR1D2 ERBIN UGGT1 AOC1 ASNSD1 ASXL2 CNOT8 MORC2 TM2D3 WWC3 GRB2 ING4 ABTB2 SNX24 SLC36A4 PCMTD2 STK17A TOP2B TUT7 PROK1 NOP56 TIGAR ARRB2 MCEE UGDH CHD4 PTN NEO1 PLA2G2A PRKD3 GRN SLC2A12 SLC7A8 FAM234B LAMB2 PNKD PPARGC1B SH3BGRL2 VWF SLC7A7 HOXB2 PARP8 ANAPC4 CSTA TBC1D8 MRAS IGF2R RIN2 DNAJB11 MGAT5 STARD5 PITPNA RGS5 MBD5 LPCAT3 TSGA10 SPATA20 TEKTIP1 XRCC5 VAT1 DNAJC27 ADAM17 GALNT11 CTBS CYP4V2 CALU TGOLN2 GALNT1 BCLAF1 SNX25 ABCD3 PLEKHG3 RAB29 SLC49A4 DIP2B SLC13A4 FTL CAST INMT CPSF2 CAMK4 TXNDC5 CLIP1 PREX1 SLC7A4 TBC1D23 ADARB1 BAZ1B ASB2 RSU1 ACOT2 TREM1 LONP1 TMX4 CPM CEP350 EP300 DDX1 HMGN2 CCPG1 COBL IGDCC3 MFAP5 POSTN SHTN1 CD44 SECISBP2L CNIH4 NCSTN TMEM144 RALBP1 MPP1 MINK1 P3H2 ERP44 TIMP1 ZNF600 IP6K2 TCN2 DERL3 TGFB1 DOCK7 EPB41L5 BCAM SULF2 PITPNM2 LAMA3 SLC11A2 RMC1 DNAH11 FICD ABCA7 SLC26A2 RRM1 POLR1A CGB3 UXS1 NAGLU ATP6AP2 ZBTB4 CGN EGLN2 HACD3 TMTC1 AP3S1 MAP7D2 TOP2A PDXDC1 NDRG2 SCARB2 CLEC1A OPHN1 EMD ETFDH NUB1 SEL1L3 AXL PLAGL1 ZNF691 BGN DNAJC16 GBGT1 RASGEF1B SETD2 CREB3L2 NOTCH3 LRBA NPC1 AFF1 ALDH5A1 CD81 LDLRAP1 NFASC ADA2 SDC1 JMY AFG3L2 NDUFA6 GLT8D1 FZR1 KAZN GPR153 MAPRE3 ACP2 NPDC1 TYMP MFGE8 KIF14 SPTBN2 SMC3 TM4SF18 LGALS14 IQGAP1 L1TD1 SEC11C FCGR2A ATXN2 ICOSLG SLC40A1 CHSY1 PAPPA ECPAS LMBRD1 TMEM254 AP1AR RSPH10B NAV1 CSF3R PKP1 CLDN5 MOSPD2 PPL ZNF107 CAP1 PRSS12 MED1 AGPAT5 CMAS SLC6A4 ZNF682 GLE1 QSER1 BRD7 KNSTRN SLC6A15 PHLPP2 LPIN2 PARP12 SLC17A5 BMAL1 PHOSPHO1 MFHAS1 MFSD12 TMEM43 CHURC1 NHERF2 C2CD2 DEPTOR CD55 NT5DC3 KCTD15 ARMH4 AP3B1 LGMN CDCP1 NECTIN2 PCYOX1 SAT1 DDI2 D2HGDH MME WNK1 PSG8 DDB1 SLC52A3 ADGRE5 CHMP4C ARHGEF16 DUSP6 TPT1 NIN PQBP1 DPT MFNG NGRN VASH1 STRBP LAPTM4A TBCD FZD7 PSG11 GCC2 TSG101 LYNX1 SLC7A2 CD320 ZNF462 VEGFA PHF3 METRNL YY1 CXXC5 MAN2A1 VXN CDON APOL3 CREBBP TANC2 MSR1 IL4R LGALS16 SEMA6A POGK KIF21A CBLL1 SLC1A2 STRIP2 ANXA3 CDC5L APOL4 PRICKLE1 OPN3 CTTNBP2NL CDH1 WASHC5 TBC1D12 MXRA7 GPX1 GPX7 HBB VPS45 SLC39A14 RCBTB2 ITGB2 MGAT1 ARHGAP42 WDHD1 SPRY4 WDR91 THNSL2 PGM5 ZFP1 SMC5 MKNK2 SLC4A1 SH3BP5 AFG1L TLR2 GDE1 ZDHHC20 ASCC3 USF3 MAP1LC3B PDIA6 DPPA4 SELENOW NLGN1 LY96 ERC1 SNCA ANGPTL4 CCP110 UBXN7 MTCL2 MS4A6A TBC1D5 EFEMP1 TPRA1 LAYN SLC37A1 CRYBG2 PML NCOR1 ALAS2 IL33R TRAPPC14 SVEP1 F2RL1 PTGER2 MYL12A FGD3 PPDPF PEG10 LRP2 HDLBP SLC38A1 FSTL1 CCSER2 HS6ST2 RBM22 MAP3K15 ALOX5AP SRGN SKP2 SLC39A6 SCAP PRDX1 APOD THOP1 CITED4 KLHL6 USP9X FHL1 ADCY7 KMO GNAI2 DNAJC15 CXCL16 PSTPIP2 PPIL2 MRPS27 FAM20B CISD2 ITFG1 PRRC2C PLBD1 PTPRF PSG6 FCGR2B SMAGP ADAMTS6 ARMC10 IGFBP4 C1QB ATXN7L3B PDE9A DPYSL2 DHRS7 HMG20B IRS1 ATF7IP CENPP PCDHGA11 ARFGEF1 GCFC2 HPSE FDFT1 BNIPL CERCAM IFI27 CDCA7 ZNF33A PSMD1 NFE2L3 NCKIPSD SPRY2
Column: 13059_2015_627_MOESM4_ESM.xls-Directional_Genes-ENSG00000000938

Genes (532): LIN7A PRKX OLFML3 SLC6A15 ZNF554 HMGCS2 DRC9 PODN ADORA1 E2F8 ANO2 ITGB3 FOS ADARB1 PLA2G2A QSOX1 CGB3 ELOVL4 GABRA3 ARSI MTARC2 HPGDS IL32 SLC4A1 CYP1B1 NDRG1 TBX4 FAM47E SLC26A7 AOX1 COL11A1 PLA2G7 CXCL12 AQP1 KCNJ2 CD248 CPXM2 C16orf46 TNFAIP2 RASL11B ERAP2 CA10 CCL2 MSR1 WFDC1 ARHGEF16 VCAM1 THOP1 TMEM45A SNAI2 PPM1H STC1 OBSCN ACTA2 HBG2 DNAAF1 PEX6 CAMK2N1 DHRS2 STRIP2 CRACD ANO3 MCOLN3 TMEM74B PCDH10 C12orf75 MYH11 RNASE11 CPA4 ZNF714 KIAA0319 SPEF2 WNT3A HBA1 HILPDA STON2 XDH MAP1B TLR2 PALM3 PDLIM3 CYTL1 IP6K3 FREM1 SERPINA1 VEGFA CDCP1 COL27A1 ARNT2 ERRFI1 NGFR GABRA4 COL21A1 KRT86 SLC1A1 NID2 MAOB RAB27B OR2W3 GBP1 PCDH17 ABCG1 CLDN8 FLT4 WNT7A FSTL3 GNG2 SLIT2 IL22RA2 PLPP2 ARTN CALHM5 PSG7 FER1L5 RBM20 CX3CL1 VNN2 RPS28 LILRB4 GH1 OTOGL KIF26B SUSD2 DDX11 SIK1 KCNC4 GOLGA8A MUC19 HPCAL1 LYPD3 ARAP2 PDGFD HUNK NES EGLN3 PROK1 ZNF614 PRELP MCTP1 LPL NIPA1 LYZ KLHL31 CTSF SYNPO2 MXRA7 CAPG TLCD4 BNIPL AFAP1 SPOCK1 NDRG2 ABI3BP NAPRT PATJ S100A8 HSPB6 CLDN16 ADA2 THSD7A RNASE6 PLXDC2 ADAMTS3 CDH3 LRIG3 SLCO2A1 C2CD3 ABCC2 NLRC5 CPS1 LOC124903372 GEN1 RHOV GBGT1 MAGEA4 CITED4 ACCS ALOX5 ATP11A PAMR1 SPATA20 DNAJA4 SELL NRIP1 PKP1 EGR1 CLIC2 TMC4 IDO2 GREM2 ZNF667 ADAMTS9 SCUBE2 CCDC80 LAMB3 NR4A1 CPXM1 SMOC2 ABCA8 H2BC5 DSEL HTRA4 PTPRD KITLG ELK1 TREM1 SLC39A14 MTCL1 MXRA5 MYOCD CORO2A METTL21C FCGR3A TREML2 FKBP5 NT5DC3 CDON CENPE UPK1B TMC5 C1QTNF7 PCDH11X PTGER4 NPFFR2 NOTUM BBOX1 LILRB1 MYO7B AKAP19 SAMD5 BHLHE40 MMRN1 DPPA4 DPYD CCP110 CD180 HBEGF GSAP FAM234B TRMT9B NEO1 GALNT15 KIT SIGLEC6 FZD10 EEIG2 GAS1 ACSL1 PLIN2 FCN3 DIO2 MUC4 PPIE TTPA RFLNB DDIT4 C3 DPYSL3 CEMIP EDIL3 DOCK10 TGFB2 IL33R EDN1 TRIM58 CCDC3 SERPINI1 PLAT IL36RN FMOD LPCAT2 KCNS3 OTUB2 GHR ALDH1A1 FAM3B ECHDC3 PDE9A HK2 ACOXL B3GNT3 PRKAR1B RASGRP1 CCK NCCRP1 NEURL1B SLC7A1 TPBG RGN WNT2 IER5L NRXN3 MUC20 PDE4D TUBA4A KEL SPTBN2 ZC2HC1A CDH13 SYT1 LIMD1 FILIP1L LEP AOC1 ZC3HAV1 RGS1 HPSE SH3BP5 IL7 PER1 CGN PLEKHG4B APOLD1 PLA2R1 CADM3 NPR3 CYSLTR2 TNNT3 BMP2 HTRA1 VSTM5 KLF9 ASB2 ARHGAP45 DLX4 FLNC ALOX5AP ACTG2 NEURL1 BAMBI STX1A LURAP1 LVRN ODAPH H4C8 SLC2A12 CXCL1 ADGRE5 CCN2 PTGER2 IL1B ANKRD65 CMKLR2 KCTD14 ACE RRM2 SIRAL2 MCF2L C8orf58 RAB6B PLAAT3 FAT4 NID1 GRHL3 FADS2 TACSTD2 TNFRSF19 CDR2L NECTIN4 HAPLN1 APOL4 INHA LYNX1 CRYZ CETP MTSS2 ADGRG2 BCL3 EDNRA RARRES2 ATP2C2 GATM PAPPA2 FAM162B TMTC1 APLN LRRC8E HLF CARMIL1 SCD NPNT RGS5 CDH11 MAPRE3 EPHB2 RSPO2 HEATR5A VLDLR SLFN13 ID4 ALAS2 SLC27A2 PTPRQ NFASC CD74 MGAT3 SLC1A2 CNN1 SLC4A4 SNTB1 ACP3 TENT5C PTCH1 QPCT MUC16 SNAI1 LAYN NLRP2 PTGFR ARMH4 BCL6 POF1B EPHX2 ISG15 THBS1 SLC25A27 MXI1 ANKRD37 THNSL2 PTGDS CYSLTR1 ENPP1 PLAC8 PSCA GPR155 DUOX1 CALHM4 CXCL14 GABBR2 SNCA LSS MICAL3 RGS16 IGF1 APOC1 LYPD5 LAMA3 HBG1 ARMCX6 HOXB2 NLGN1 PHOSPHO1 DPT PTN ST18 AQP3 SFXN3 KRTAP26-1 RDH13 LAMB4 ZNF175 ABCC3 ISM1 ZNF28 SPINK5 PLEKHH2 GPT2 ZNF114 NR4A3 ERVV-2 PKIA NEK11 DAPP1 RAB17 PPL CRH SPX DKK1 ADCY2 COL17A1 OPRK1 FILIP1 TGFB1 CBS SLC52A3 CTSH PCOLCE ZSCAN9 ADAMTS5 ALDH1A3 CRAT MAL CLDN19 FAM107A DNAH11 P3H2 CCN1 FST PRG2 ADGRL3 ANKRD33 NAALADL2 AGPAT5 DLX3 DERL3 GUCY1A1 FOSB CLDN1 CBLB CD300LG MFSD12 SCNN1B LRRC69 TM4SF18 NMNAT2 NEXN SPESP1 PRR5 TSC22D3 PPP1R16B BTN3A2 SEPTIN3 PLXDC1 MS4A7 AOC3 INMT GBP3 GPNMB PHETA1 ADGRF4 RASEF SBSPON GDF6 PITX2 ABCB1 MFAP4 MOXD1 FAS COXFA4L3 LXN PPDPF TGFB3
Column: 13059_2015_627_MOESM4_ESM.xls-Diversifying_Genes-ENSG00000000971

Genes (149): NDUFA11 RAPGEF6 CBX4 GRB7 VPS11 HAUS8 RAE1 CCDC102B GABARAP E2F6 RAN CAMTA1 NTPCR CACFD1 IFT81 CASP8 MMP19 LSM14A SEC61A2 FANCI MRPL47 UFM1 MVK ABHD6 RARS2 CINP GRIN2C ZNF568 DEPP1 PABIR1 BMP6 ACIN1 HPS6 MOCOS CEP76 TMEM263 FBXO36 SCFD2 DGCR8 ZSCAN20 SLC25A34 TSC2 ZNF785 PACS1 KHDRBS1 TAF5 VPS13C SLC2A10 CLN6 HEBP1 PHC1 EPHA2 CRYAB HNRNPL RAB3B MRPL54 SRSF5 EPN1 XRCC4 UBR2 TMEM37 KDM4A ADCY6 RPS10 TMEM60 PIP4P2 MANEA PPP1R7 CHST3 EZH1 SDF2L1 MCM10 FEM1A RPF2 CRADD ZNF846 RAD54L MGAT2 SLC29A1 FAM107B OSBP2 PDF LTN1 RNASEH2C C1orf174 BTD TUG1 FCHO2 AFAP1L1 ZSWIM8 ZNF850 ARMH3 NOL6 SEC61A1 PICK1 VTA1 PDCD7 KRT23 PDLIM5 EIF3J DNAH2 MLEC DTX2 NCK1 MBOAT2 CEP104 N4BP2 CCDC120 BRPF1 LOXL2 GLRX TBC1D17 VPS36 F13A1 NRSN2 ELMO3 ZSWIM9 C3orf70 HARS1 RAP1B HNRNPK NCKAP5 BTN3A1 MCM7 TUBB6 CLUH SNN AKT1S1 IFIH1 TRAF7 SSBP2 NAF1 TMED1 LYSMD2 RTEL1 TRAM1 KHSRP GPN2 PSMD4 FUCA1 SPEN ZNF234 YARS2 MRPS14 WDR77 CCNT2 CDR2 PTGES2 FNBP4
Column: 13059_2015_627_MOESM4_ESM.xls-Balancing_Genes-ENSG00000008282

Paper: PMC4404591
